Paper: PMC8866978
Gene lists read by software from the paper's tables and supplementary files (Rummagene). Names were converted to human gene symbols, whatever the organism studied; row order is not kept.

Column: Table_2.DOCX-0-ITEM
Caption: quantified using q-PCR, and the oligonucleotide primer sequences used in qPCR are presented in **Supplementary Table 2**  Click here for additional data file
Genes (8): EGF TJP1 SLC5A8 HDAC1 HDAC2 HDAC3 IL10 HCAR2
